Paper: PMC5828656
Gene lists read by software from the paper's tables and supplementary files (Rummagene). Names were converted to human gene symbols, whatever the organism studied; row order is not kept.

Column: main.nxml--Essential_nodes
Caption: and docetaxel, indicating that these MTAs can make many connections with the human proteome (**Table 1**)  Top 50 essential nodes of the integrated MTA networkTUBB2ATUBB4BTUBB2BTUBB4AUBCTUBA1ATUBB1TUBA4ATUBB6TUBA1CTUBA1BPaclitaxelTP53AKT1TUBA3DCDK1TUBB8HSP90AA1CDK2TUBG1TUBA3ETUBA3CPCNAJUNTUBA8ACTBHSP90AB1TUBAL3DYNC1H1VEGFACASP3CCNB1DNAH8POTEFRAC1DocetaxelKIF11GAPDHPTGS2POTEIDYNC2H1MAPRE1HDAC9PLK1POTEJPOTEEACTA1DNAH9DNAH17
Genes (47): POTEJ, PTGS2, TUBB6, TUBAL3, HSP90AB1, DYNC2H1, TP53, HSP90AA1, CDK1, POTEI, TUBA3C, GAPDH, DNAH9, TUBA8, TUBA3E, ACTB, TUBA1B, AKT1, TUBB4A, TUBA3D, POTEE, PLK1, VEGFA, TUBB2A, TUBB2B, DYNC1H1, CDK2, CASP3, JUN, DNAH17, POTEF, TUBG1, ACTA1, PCNA, KIF11, TUBA1C, DNAH8, CCNB1, TUBB1, TUBB4B, UBC, RAC1, TUBA1A, MAPRE1, TUBB8, TUBA4A, HDAC9
